Source: Rummagene, which extracts columns of genes from supplementary tables. Genes are given as human symbols even where the study used another organism, and not in the table's order.

Genes (9): CCNG1, CTNNB1, IDH3B, ITPR1, NAPA, POLR2E, PSENEN, RBFOX2, RSRP1
Column: supp_gku744_SUPPLEMENTARY_TABLE_AND_FIGURES_LEGENDS_2.pdf-2-ETVI
Caption: SUPPLEMENTARY DATA

Genes (1043): A2M, ABCA5, ABHD18, ACAD10, ACAD8, ACADSB, ACADVL, ACAP1, ACSF2, ACTB, ACTG1, ACTG2, ACTR10, ACTR1A, ACTR2, ADAM9, ADARB1, ADAT2, ADD1, ADGRB1, ADH1B, ADI1, AGTPBP1, AHCY, AHNAK, AIG1, AIMP1, AKR1C3, AKT2, ALB, ALCAM, ALDH1A1, ALDH2, ALDOA, ALDOC, ALG6, ANKHD1, ANXA1, ANXA11, ANXA2, ANXA5, ANXA6, AP1M1, AP2B1, AP2M1, AP3D1, AP5M1, APBB3, APEX1, APLP2, APOL1, APOL2, ARAF, ARB2A, ARF1, ARF4, ARHGAP17, ARHGAP18, ARHGDIB, ARHGEF10L, ARHGEF3, ARL1, ARL2BP, ARL3, ARPC1B, ARPC5, ARPC5L, ASB14, ASB3, ASH2L, ASIC2, ASRGL1, ASS1, ATG13, ATG3, ATG9A, ATL2, ATM, ATP10B, ATP1A1, ATP2B4, ATP5F1A, ATP5F1B, ATP5PO, ATP6V1B2, ATP6V1D, ATPAF2, ATXN10, AVL9, B2M, BABAM1, BACC1, BANP, BCAP29, BCAP31, BKGD, BNIP2, BOC, BRD10, BRD7, BTAF1, BTBD9, BTF3, BTG1, BZW1, C11orf58, C19orf25, C1QB, C1R, C1orf115, C1orf54, C2CD3, CACNA1A, CACNA1C, CACNA2D2, CACYBP, CAGE1, CALM2, CALM3, CALR, CAMTA2, CANX, CAPN1, CAPN2, CAPNS1, CAPZA2, CAST, CAVIN1, CCAR1, CCDC186, CCDC198, CCDC43, CCDC50, CCM2, CCN1, CCNB1IP1, CCNG1, CCNI, CCNL1, CCT5, CCT7, CCT8, CD63, CD7, CD74, CD99L2, CDC123, CDC26, CDC37, CDC42, CELF4, CENPT, CENPU, CEP57, CEP95, CETN3, CFAP36, CFH, CFLAR, CHCHD10, CHLSN, CHN1, CIAO2B, CISD1, CKM, CKS1B, CLEC7A, CLIP4, CLK1, CLTC, CNBP, CNDP2, CNOT2, COG2, COG8, COL21A1, COPE, COPG1, COPS3, COPS7B, COPS9, COQ9, COX18, COX4I1, COX7A2, COXFA4, CPLANE2, CPNE3, CPSF3, CPSF4, CPSF6, CRACR2B, CREBBP, CRLS1, CRY2, CRYZL1, CS, CSDE1, CSRP1, CSRP3, CTCF, CTNNA1, CTNNB1, CTSA, CUEDC2, CUL1, CUL4A, CUL4B, CYCS, CYFIP2, CYSTM1, CYTH1, CYTH2, DAD1, DAZAP1, DBI, DBNL, DCLK1, DCN, DDOST, DDX3X, DDX46, DDX5, DDX55, DEAF1, DECR1, DEF8, DEK, DESI1, DGCR2, DHRS7, DHX15, DIABLO, DIAPH1, DIMT1, DLAT, DLG4, DLGAP4, DLGAP5, DNAJA1, DNAJC16, DNAJC18, DNAJC8, DNASE1L3, DPF2, DPY19L1, DR1, DRAP1, DRC8, DROSHA, DUSP14, DYM, DYNC1I2, E2F1, EEF1A1, EEF1B2, EEF1D, EEF1E1, EEF2, EFHC2, EHBP1L1, EIF1, EIF1AY, EIF2A, EIF2AK2, EIF2B3, EIF2S2, EIF3B, EIF3D, EIF3E, EIF3I, EIF3K, EIF3L, EIF3M, EIF4A1, EIF4A2, EIF4A3, EIF4B, EIF4G2, EIF4H, EIF5, EIF5A, EIF5B, ELMO2, ELOF1, EMP2, ENO1, EOLA1, EPS8, ERCC3, ERCC5, ERG28, ERGIC3, ERH, ERMP1, ETAA1, ETS2, ETV1, EVA1C, EVC, EXOSC10, EXOSC5, EXT2, FAF1, FAM107B, FBL, FBXO21, FBXO38, FBXO9, FDFT1, FDPS, FGFR1, FGFR2, FKBP1A, FKBP4, FKBP5, FLII, FNIP2, FOXP1, FTH1, FTL, FUS, FXYD2, FYN, FYRD1, FYTTD1, GALNT1, GANAB, GAPDH, GARIN1A, GDI1, GDI2, GFAP, GGA1, GGCX, GHITM, GIGYF2, GLO1, GLS, GLUL, GLYR1, GMFB, GMPS, GNAL, GNAS, GNG7, GNL3, GNLY, GOLGA7, GPD2, GPI, GPR137, GPX3, GPX8, GRK6, GRSF1, GSN, GSTA1, GSTM3, GTF3C5, GUCD1, GUK1, H2AZ1, H3-3A, H3-3B, HADHA, HADHB, HARS2, HAUS4, HAX1, HDAC1, HDAC3, HDAC6, HDAC7, HDLBP, HERC1, HERPUD1, HIGD1A, HIGD2A, HLA-B, HM13, HMGB1, HMGN2, HNRNPA1, HNRNPA2B1, HNRNPAB, HNRNPC, HNRNPDL, HNRNPH1, HNRNPK, HNRNPL, HNRNPLL, HNRNPR, HNRNPU, HNRNPUL1, HOMER1, HOOK3, HP1BP3, HPS3, HRC, HSBP1L1, HSD17B12, HSP90AA1, HSP90AB1, HSP90B1, HSPA8, HSPA9, HSPB6, HSPD1, HYLS1, IDH1, IDH3B, IFFO1, IFRD1, IFT122, IFT81, IGF2, IGFBP7, IK, IKZF5, IL2RG, ILF2, IMPDH2, INPP5B, IPO5, IQCB1, IRAK1, ITGA1, ITGB3BP, ITIH4, ITM2B, ITPR1, ITSN1, IWS1, JUN, JUND, KANSL3, KAT2B, KAT8, KCMF1, KDM2A, KDM2B, KDM5A, KHDRBS1, KHSRP, KIAA0930, KIAA1328, KLHDC1, KLHDC2, KLHDC3, KMT5C, KRT18, KRT8, L3MBTL3, LAMP2, LARS1, LASP1, LCP1, LDHA, LDHB, LGMN, LIMS2, LMAN1, LMAN2, LMBR1L, LMBRD1, LMOD1, LONP1, LPCAT3, LPCAT4, LPL, LPP, LRPAP1, LRPPRC, LSM6, LTAP1, LTF, LZIC, MAGED2, MAP3K5, MAPK3, MAPKAPK2, MARCKSL1, MARK4, MAST2, MATCAP1, MCCC2, MCM3, MDH1, MDH2, MED24, MED4, MEF2A, METTL23, MGAT1, MICU2, MINK1, MOK, MORF4L1, MPDU1, MPHOSPH9, MREG, MRPL47, MRPS23, MRTO4, MSH3, MSL3, MT-CO3, MT-ND1, MTCH1, MTCH2, MTIF2, MUC20, MYADM, MYH11, MYL6, MYL9, MYO18B, MYO7A, NAA10, NACA, NAE1, NANS, NAPA, NAPSA, NARF, NASP, NBN, NCBP3, NCF1, NCOA4, NDE1, NDUFA12, NDUFAB1, NDUFAF5, NDUFAF6, NDUFB9, NDUFS4, NDUFV1, NECAP1, NECAP2, NELFCD, NEXN, NGDN, NHERF1, NNMT, NONO, NPLOC4, NPM1, NPTN, NR1H2, NR2F1, NRDC, NRK, NT5C3A, NUB1, NUCB1, NUFIP1, NUMA1, NUP188, NUP210, NUP54, NUP85, NVL, OCRL, ODC1, ODR4, ORM1, OS9, OST4, OXA1L, OXR1, OXSR1, P4HA1, P4HB, PA2G4, PABPC1, PABPC4, PALM2AKAP2, PARP6, PBXIP1, PCBP2, PCGF2, PCID2, PDCD2, PDHA1, PDIA3, PDIA6, PDK4, PDLIM1, PDLIM3, PDLIM5, PDXDC1, PEPD, PER3, PEX19, PFDN4, PFDN5, PFKP, PGAM5, PGK1, PGPEP1, PHB1, PHB2, PIGB, PKDCC, PKM, PLA2G2A, PLCB1, PLCD4, PLCG1, PLCH2, PLEKHS1, PLOD1, PLPBP, PLS3, PMPCA, PNP, POC1B, POGK, POLD3, POLR2C, POLR2E, POLR2G, POLR2H, POLR3E, POMGNT1, PPA2, PPAN, PPFIBP1, PPHLN1, PPIA, PPIB, PPOX, PPP1CB, PPP1CC, PPP1R14A, PPP1R14B, PPP1R15B, PPP2R1A, PPP2R2B, PPP2R5C, PPP2R5D, PPP4R3B, PQBP1, PRDM4, PRDX1, PRDX2, PRDX6, PRKAR1A, PRKD2, PRMT1, PRRC2B, PRRG4, PRRT2, PSD3, PSENEN, PSIP1, PSMA2, PSMA3, PSMA4, PSMA6, PSMA7, PSMB1, PSMB4, PSMC4, PSMC6, PSMD12, PSMD8, PSME1, PSME2, PSME3, PSME3IP1, PTGDS, PTK2, PTK2B, PTP4A2, PTPN11, QKI, QPRT, QTMAN, QTRT2, R3HDM4, RAB1A, RAB21, RAB2A, RAB6B, RAB7A, RABEP1, RAC1, RACK1, RAF1, RAN, RAPGEFL1, RARS2, RASA4B, RASGRP4, RASSF1, RASSF5, RBFOX2, RBIS, RBM17, RBM19, RBM3, RBM44, RBM45, RBP4, RBPJ, RCN1, RETREG3, RHEB, RHOA, RMC1, RNF10, RNF175, RNPC3, RPAP3, RPL10, RPL10A, RPL11, RPL12, RPL13, RPL13A, RPL14, RPL17, RPL19, RPL21, RPL22, RPL23, RPL24, RPL26, RPL27A, RPL29, RPL3, RPL30, RPL31, RPL32, RPL34, RPL36, RPL38, RPL4, RPL41, RPL5, RPL6, RPL7, RPL7A, RPL7L1, RPL8, RPL9, RPLP0, RPLP2, RPS10, RPS11, RPS12, RPS13, RPS14, RPS15A, RPS16, RPS17, RPS18, RPS19, RPS2, RPS20, RPS23, RPS24, RPS25, RPS27, RPS27A, RPS28, RPS29, RPS3, RPS3A, RPS4X, RPS4Y1, RPS5, RPS6, RPS6KA4, RPS6KC1, RPS7, RPS8, RPSA, RRBP1, RSL1D1, RSRC1, RSRP1, RTN3, RTN4, RTRAF, RYK, RYR2, S100A11, SAE1, SAMHD1, SAP30BP, SARAF, SARS2, SCD, SCN1B, SCP2, SCPEP1, SDCBP, SDF4, SEC24B, SELENOP, SENP6, SEPTIN7, SEPTIN9, SERBP1, SERF2, SERINC3, SERPINB6, SERPING1, SET, SETD7, SETDB1, SF1, SFMBT2, SFT2D1, SFXN4, SH3BP5L, SHPRH, SIRT2, SKP1, SLC25A1, SLC25A28, SLC25A3, SLC25A39, SLC25A5, SLC26A2, SLC35B2, SLC35E2B, SLC35F5, SLC41A1, SLC6A8, SLC8B1, SMAD2, SMARCA4, SMC3, SMPDL3A, SMPX, SMS, SNRNP27, SNRNP70, SNRPG, SNX1, SNX17, SNX6, SOD2, SOX30, SPAG16, SPARCL1, SPATA7, SPG21, SPOP, SPP1, SRGN, SRP14, SRP9, SRPK1, SRPRA, SRRM1, SRRT, SRSF1, SRSF12, SRSF2, SRSF5, SRSF7, SSBP1, SSR1, SSRP1, ST3GAL4, STAG2, STAM2, STARD10, STARD7, STAT3, STAU1, STAU2, STIP1, STMN1, SUB1, SURF4, SUSD4, SYNCRIP, SYT11, SYTL2, SZT2, TADA2A, TADA3, TAF1B, TAF4, TAGLN2, TALDO1, TANK, TBATA, TBC1D15, TBC1D32, TBC1D4, TBK1, TBL2, TBX3, TC2N, TCOF1, TCP1, TCTN1, TCTN3, TEPSIN, TET1, TEX101, TFAM, TFG, THOC2, THOC7, THRA, THRSP, TKT, TLCD4, TLN1, TM9SF2, TMBIM4, TMBIM6, TMCO5A, TMED7, TMEM160, TMEM181, TMEM44, TMOD1, TMOD3, TMSB4X, TMX1, TNPO1, TNS1, TOMM7, TOP2B, TOX4, TPI1, TPM3, TPR, TPRKB, TPT1, TRA2B, TRABD2A, TRAF3, TRAF7, TRAP1, TRAPPC5, TRDN, TRIB3, TRIM25, TRIM41, TRIM62, TRIR, TSC22D3, TSLIG3A, TSPAN12, TSPAN14, TSPAN3, TSPYL2, TSR1, TSTD1, TTC38, TTLL4, TTLL6, TTR, TUBA1A, TUBA1B, TUBB4B, TUBB6, TXN2, TXNDC15, TXNDC5, UBA1, UBA5, UBC, UBE2D1, UBE2F, UBE2L3, UBE2V1, UBE2Z, UBE3C, UBP1, UBR3, UBXN4, UNC93B1, UPF3B, UQCRC1, USF2, USO1, USP21, USP25, USP34, USP40, USP48, USP5, UTP4, UVRAG, UXS1, UXT, VAT1, VBP1, VCL, VCP, VDAC1, VDAC2, VEZT, VILL, VIM, VSNL1, WAC, WARS2, WBP4, WDR11, WDR13, WDR41, WDR47, WDR77, WDR83OS, WDR86, WNK1, WSB1, XAF1, XBP1, XPNPEP3, XPO1, XPO4, XRCC5, XRCC6, YBEY, YBX1, YIPF7, YTHDF1, YWHAE, YWHAZ, ZCCHC8, ZDHHC16, ZNF106, ZNF207, ZNF300, ZNF384, ZNF44, ZNF664, ZNRF2, ZRANB2
Column: supp_gku744_Supplementary_Data.xlsx-Total-List_of_the_total_non-canonical_splice_junctions_that_were_present_in_at_least_two_sources_of_data
Caption: SUPPLEMENTARY DATA

Paper: PMC4176328
